Source: Rummagene, which extracts columns of genes from supplementary tables. Genes are given as human symbols even where the study used another organism, and not in the table's order.

Genes (84): KMT2A, HPGD, POLK, EP300, PCNA, ESR1, CDK2, CYP3A4, PTPN1, ALOX15, HSPA5, PIM1, IDO1, MBNL3, CFLAR, IFNG, TOP1, SLC2A4, HSP90AA1, MAP3K14, MAPK8, NQO1, PLIN1, PTGS2, CYP2D6, CCND3, ATF2, CASP7, CXCR4, CDKN1A, RELA, FOXO1, CD69, ALDH1A1, IL4, GSK3B, NOS3, SKP2, BIRC3, MTOR, CCNB1, IL6, MAPK1, SRC, MB, GSR, IL2, BCAR1, MDM2, JUND, CDC25A, RICTOR, STAT3, NFE2, RECQL, CYP1A2, CDK4, MAPT, MAP2K1, RAF1, MAOB, HSD17B10, IL2RA, NR0B2, CBL, AOX1, ERN1, AKT1, FOXO3, CASP1, CDC25B, VDR, DUSP1, JUN, APEX1, PIK3R1, SOD1, CCNE1, CYP2C9, MMP9, MAP2K4, BAD, TP53, ILK
Column: fphar-12-594833.nxml--Gene_symbol
Caption: SOD1, JUND, RECQL, CXCR4, NQO1 and other common targets were obtained (Figure 2A and **Table 1**)  Common targets between PL and HCCEP300IDO1CDC25BPIM1DUSP1MAOBGSRERN1MBCXCR4AKT1MAPK8SOD1NFE2SLC2A4SRCCDKN1ATOP1RAF1TP53VDRHPGDHSPA5ALDH1A1ALOX15RECQLCASP1CASP7POLKMAP2K1HSD17B10MAPTMAP3K14MAPK1RELAJUNJUNDESR1MAP2K4STAT3PTPN1CBLNR0B2MDM2MTORHSP90AA1CDK2SKP2CCNB1CCNE1CCND3CDK4GSK3BATF2ILKRICTORNOS3CDKNIAPCNAFOXO3FOXO1BCAR1BIRC3IL6PIK3R1BADKMT2AIL4CD69CDC25ACFLARMMP9PTGS2APEX1PLIN1MBNL3IL2IL2RACYP1A2AOX1CYP3A4CYP2C9CYP2D6IFNGNQO1

Paper: PMC8072012
